Paper: PMC12283637
Gene lists read by software from the paper's tables and supplementary files (Rummagene). Names were converted to human gene symbols, whatever the organism studied; row order is not kept.

Column: fcell-13-1639772.nxml-TABLE_2-Target
Genes (6): HMOX1 SLC7A11 SLC1A5 GPX4 GCLC TXN
